Paper: PMC3297614 (part 1 of 2)
Gene lists read by software from the paper's tables and supplementary files (Rummagene). Names were converted to human gene symbols, whatever the organism studied; row order is not kept.

Column: pone.0032966.s004.xls-1089_list-Symbol; pone.0032966.s003.xls-All_selected_30_per_tissue-Symbol; pone.0032966.s003.xls-All_selected_duplicates_sorted-Symbol; pone.0032966.s003.xls-All_selected_duplicates_removed-Symbol
Caption: identified 426 UniGene IDs were added to the original selection yielding 1,515 UniGene IDs (**Dataset S3**)  Optimization of UniGene ID selection. Additional UniGene IDs are added based on the similarity of their maximum recorded expression levels to the maximum recorded levels of the UniGene Clusters form the original election. Optimization of the combined list by two rounds of selective removal of UniGene IDs.(XLS)  Click here for additional data file
Genes (959): A2M, AACS, ABAT, ABCA1, ABCA4, ACAN, ACOT4, ACP3, ACSL1, ACTA2, ACTB, ACTC1, ACTG1, ACTG2, ADAM12, ADAM22, ADNP, ADSS1, AFF4, AFP, AGR2, AHSG, AKAP12, AKR1B1, AKR1C3, ALB, ALDOA, ALDOB, ALDOC, AMBP, AMY1C, AMY2A, AMY2B, AMZ2, ANAPC11, ANKHD1, ANKRD17, ANKRD7, ANPEP, ANXA1, ANXA2, ANXA7, AOPEP, AP2M1, APCDD1, APLP2, APOA1, APOA2, APOD, APOE, APOH, APP, APRT, AQP3, ARF1, ARF5, ARFGAP1, ARHGAP25, ARHGAP35, ARHGDIA, ARHGDIB, ARPC1B, ASPN, ASPSCR1, ASS1, ATP1A1, ATP1B1, ATP5F1A, ATP5F1C, ATP5PB, ATP6V0A1, ATP6V0D1, ATP6V0E1, ATP6V1F, ATRX, AZGP1, B2M, B4GALT3, BCAM, BCAN, BGN, BHMT, BMPR2, BOC, BOD1, BPIFA2, BSCL2, BST2, BTF3, BTG1, BTG2, BUD31, BZW1, C1QA, C1QB, C1S, C1orf21, C3, C7, CA11, CA6, CALD1, CALM2, CALML3, CALR, CALU, CANX, CAP1, CAPG, CAPN15, CAPNS1, CAPS, CAPZA1, CAV1, CBX3, CBX7, CCDC110, CCL21, CCL25, CCN1, CCN2, CCNI, CCT3, CCT5, CCT8, CD1E, CD24, CD44, CD46, CD52, CD53, CD74, CD79B, CDC14A, CDIPT, CEACAM6, CEL, CELA2A, CELA3A, CEMIP, CEP162, CETN3, CFAP210, CFB, CFI, CFL1, CGA, CGB5, CHAF1A, CHGA, CHGB, CHI3L1, CHPF, CHRDL1, CHRNA4, CHST8, CIAPIN1, CISD3, CITED1, CKAP2, CKAP4, CKB, CKM, CLDN4, CLIP4, CLN3, CLNS1A, CLPS, CLSTN3, CLTRN, CLU, COL11A1, COL11A2, COL12A1, COL1A1, COL1A2, COL2A1, COL3A1, COL4A2, COL5A2, COL6A1, COL6A2, COL6A3, COL7A1, COL9A1, COMP, COPB2, COX6A2, CP, CPA1, CPA2, CPB1, CPB2, CPE, CPS1, CPSF1, CPT2, CRABP2, CRAT, CS, CSDE1, CSH1, CSH2, CSNK1A1, CSRP3, CST1, CST3, CST4, CSTA, CSTB, CTRB1, CTRB2, CTRC, CTSB, CTSD, CTSK, CUBN, CXCL8, CYCS, CYP17A1, CYP19A1, CYP26B1, CYSTM1, DAZAP2, DBI, DCN, DCTPP1, DDIT3, DDIT4, DDX17, DDX27, DDX5, DDX51, DES, DHCR24, DHX30, DICER1, DIO2, DLK1, DMKN, DNAJC10, DNASE1L3, DSP, DUOX2, DUS1L, DUT, EDC3, EDF1, EDN3, EEF1A1, EEF1D, EEF1G, EFEMP1, EFTUD2, EGFR, EIF1, EIF3CL, EIF3D, EIF3F, EIF3I, EIF3K, EIF3L, EIF4A1, EIF4A2, EIF4B, EIF4G2, EIF5A, ELF3, ELP2, EMC10, ENO1, ENO2, ENO3, EPAS1, EPB41L2, EPCAM, ESR1, ETV5, FABP4, FADS1, FADS2, FAIM2, FAM50A, FASN, FAU, FBL, FBLN1, FCGRT, FERMT2, FGA, FGB, FGG, FGL1, FHL1, FKBP10, FKBP1A, FLNA, FLNB, FLOT1, FMOD, FN1, FOS, FOSB, FSCN1, FST, FTH1, FTL, FXYD3, FXYD6, GADD45G, GAPDH, GATA3, GATM, GC, GCG, GDF15, GET4, GFAP, GFPT1, GH1, GHITM, GHR, GJB2, GLT8D1, GLUL, GLYAT, GLYATL1, GNAS, GNAT1, GNB3, GNGT1, GNL3, GOLM1, GP2, GPM6A, GPM6B, GPNMB, GPR20, GPX3, GREM1, GSK3A, GSN, GSTP1, GUCA1A, H2AX, H2BC21, H3-3B, HAND1, HAPLN1, HBA1, HBA2, HBB, HBE1, HBG1, HBG2, HDLBP, HERPUD1, HIBCH, HIGD1A, HLA-A, HLA-B, HLA-DMA, HLA-DPA1, HLA-DPB1, HLA-DQA1, HLA-DRA, HLA-DRB1, HLA-DRB4, HLA-E, HMGA1, HMGN2, HMOX1, HNRNPA1, HNRNPC, HNRNPDL, HNRNPR, HNRNPU, HP, HPX, HSP90AA1, HSP90AB1, HSPA1A, HSPA8, HSPB1, HSPD1, HTN1, HTN3, HTRA1, IER2, IER3, IFITM3, IFT43, IGF2, IGF2BP1, IGF2R, IGFBP1, IGFBP2, IGFBP4, IGFBP5, IGL, IGSF1, IL23A, ILF2, ILK, ILRUN, IMMT, INPP5K, INSR, IRAG2, IRF1, ITGB4, ITIH1, ITIH3, ITM2A, ITM2B, ITM2C, JCHAIN, JMJD7, JUN, KAT7, KAT8, KCTD12, KDELR2, KEAP1, KHNYN, KIDINS220, KISS1, KLHL18, KLHL41, KLK2, KLK3, KRT1, KRT10, KRT13, KRT14, KRT15, KRT16, KRT17, KRT18, KRT19, KRT4, KRT5, KRT6A, KRT6B, KRT6C, KRT7, KRT79, KRT8, LAMB1, LAMB3, LAMC2, LAMP1, LAPTM4A, LAPTM5, LASP1, LBP, LCN2, LDB1, LDHA, LDHB, LGALS1, LGALS3, LGALS3BP, LGALS4, LGMN, LHB, LIN28A, LMNA, LOC728392, LRPAP1, LRRC41, LRRC75A, LRRIQ3, LRTM1, LSM7, LTBP4, LTF, LUM, LURAP1L, LY6D, LY6E, LYPD1, LYZ, MAF1, MAGED2, MAPK8IP2, MASP2, MBP, MCEE, MCM7, MDH1, MDH2, METTL9, MFGE8, MGP, MGRN1, MGST1, MGST3, MISP, MLF1, MMP1, MMP14, MMP2, MMP7, MMP9, MON2, MPO, MPZ, MS4A1, MSH6, MSLN, MSMB, MT1E, MTARC1, MUC7, MVP, MYBL2, MYBPC1, MYH11, MYH2, MYH7, MYH9, MYL1, MYL11, MYL12A, MYL2, MYL3, MYL6, MYL7, MYL9, MYOT, MYOZ1, NACA, NAP1L1, NASP, NAXD, NCALD, NDRG1, NDRG2, NDUFA12, NDUFA5, NDUFAB1, NDUFV1, NEB, NEBL, NEFL, NELFB, NFASC, NFKBIA, NGFR, NLRP2, NNAT, NOL6, NOP53, NOTCH2, NPM1, NPPA, NR4A1, NREP, NSG2, NTN3, NUP133, NUP58, OAZ1, ODC1, OGA, OGN, OLFM4, ORM1, P4HA1, P4HB, PABPC1, PAH, PAICS, PAPPA, PAPSS1, PBK, PCBP1, PCDH7, PCK1, PCMT1, PCOLCE, PCSK1N, PDE4DIP, PDE6A, PDE6G, PDIA6, PDK4, PDZK1, PEBP1, PEX14, PFKL, PFN1, PGA3, PGA4, PGA5, PGAM1, PGC, PGK1, PHACTR2, PHB1, PHF7, PI3, PIGR, PIP, PISD, PITX2, PKD1, PKM, PLA2G1B, PLA2G2A, PLEC, PLEK, PLEKHB1, PLG, PLN, PLP1, PLS3, PMEL, PNLIP, PNLIPRP1, PNLIPRP2, POLR2J, POMC, POSTN, POU5F1, PPA1, PPARGC1A, PPIA, PPP1R3F, PPP2CA, PPP2R1A, PPP5C, PPY, PRB1, PRB3, PRDM8, PRDX1, PRDX3, PRELP, PRG2, PRG4, PRH2, PRKAR1B, PRKAR2B, PRL, PRM1, PRM2, PRMT2IP, PROM2, PRPF3, PRR4, PRSS1, PRSS3, PSAP, PSG1, PSG2, PSG3, PSG9, PSMB1, PSPC1, PTGDS, PTMA, PTN, PTPRC, PYGB, PZP, RAB11FIP3, RAC1, RAD23B, RAG1, RASSF1, RBM12, RBM38, RCVRN, RDH11, REG1A, REG1B, REG4, REN, RGS5, RHCG, RHO, RHOBTB3, RNASET2, RNF149, RNF4, RNFT1, RPL10, RPL10A, RPL12, RPL13, RPL13A, RPL14, RPL15, RPL17, RPL18, RPL18A, RPL19, RPL21, RPL23, RPL23A, RPL24, RPL27, RPL27A, RPL28, RPL3, RPL30, RPL31, RPL32, RPL34, RPL35, RPL36, RPL37, RPL37A, RPL38, RPL39, RPL4, RPL41, RPL5, RPL6, RPL7, RPL7A, RPL8, RPL9, RPLP0, RPLP1, RPLP2, RPN1, RPS10, RPS11, RPS12, RPS14, RPS15, RPS15A, RPS16, RPS18, RPS19, RPS2, RPS20, RPS21, RPS23, RPS24, RPS25, RPS26, RPS27, RPS27A, RPS3, RPS3A, RPS4X, RPS5, RPS6, RPS7, RPS8, RPS9, RPSA, RPSA2, RRP12, RTCB, RTN1, RTN3, RTN4, S100A10, S100A16, S100A4, S100A6, S100A7, S100A8, S100A9, SAA1, SAA2, SAG, SAMD9, SAT1, SCAF8, SCG2, SCGB2A2, SCP2, SDHD, SEC61G, SELENOP, SELENOW, SEMG1, SEMG2, SERPINA1, SERPINA3, SERPINE1, SERPINE2, SERPINF1, SERPINF2, SERPING1, SERPINH1, SFN, SFRP1, SFRP2, SFRP4, SFTPA1, SFTPA2, SFTPB, SFTPC, SH2D1A, SH3PXD2B, SHOC2, SHPRH, SINHCAF, SKAP2, SKP1, SLC12A1, SLC12A5, SLC22A17, SLC25A4, SLC25A6, SLC2A1, SLC2A3, SLC37A4, SLC3A2, SLC40A1, SMOC2, SMR3B, SNAP25, SNRPC, SNRPN, SORBS2, SOX4, SOX8, SP4, SPARC, SPARCL1, SPATA22, SPATA33, SPATA4, SPEG, SPINK1, SPINT1, SPOCK2, SPON1, SPP1, SPRR3, SPRY4, SPTLC1, SQSTM1, SRGN, SSR2, STAR, STATH, STRAP, STX16, STXBP1, SUCLG1, SYCN, TACC3, TACSTD2, TAF9, TAGLN, TAGLN2, TANGO2, TARP, TCAP, TENT5A, TF, TFF3, TFPI2, TFPT, TG, TGFBI, TGFBR2, TGM4, THBS1, THBS2, TIMP1, TIMP2, TIMP3, TINF2, TKT, TLE5, TLN1, TM4SF1, TMBIM6, TMEM109, TMEM130, TMEM135, TMEM245, TMEM263, TMEM43, TMEM59, TMEM59L, TMSB10, TMSB4X, TNC, TNNC1, TNNC2, TNNI1, TNNI2, TNNT1, TNNT2, TNNT3, TOB2, TPI1, TPM1, TPM2, TPM3, TPO, TPT1, TRDN, TRIM44, TSC22D3, TSPAN1, TSPAN7, TSPAN8, TTN, TTR, TUBA1A, TUBA1B, TUBA1C, TUBA4A, TUBB, TUBB2A, TUBB2B, TUBB3, TXNDC5, TXNIP, TYR, UBA1, UBA52, UBB, UBC, UBE2H, UBE2I, UBE2R2, UBE2V2, UCHL1, UCK1, UMOD, UNG, UQCRH, USP24, VAT1, VCAN, VCP, VDAC1, VIM, VTA1, VWF, WDR1, WFDC2, WIZ, XBP1, XIRP2, XRCC5, XRCC6, YARS1, YIPF3, YWHAE, YWHAQ, ZCCHC24, ZFP36L2, ZG16, ZNF251, ZYX

Column: pone.0032966.s004.xls-1515_list-Symbol
Genes (1141): A2M, AACS, ABCA1, ABCA4, ACOT4, ACP3, ACSL1, ACTA1, ACTA2, ACTB, ACTC1, ACTG1, ACTG2, ADAM12, ADAM22, ADNP, ADSS1, AFP, AGER, AGR2, AGT, AHSG, AKAP12, AKR1B1, AKR1C3, ALB, ALDOA, ALDOB, ALDOC, ALOX15B, AMBP, AMY1A, AMY1B, AMY2A, AMY2B, AMZ2, ANAPC11, ANGPTL3, ANKHD1, ANKRD2, ANKRD23, ANKRD7, ANPEP, ANXA1, ANXA2, ANXA3, AOPEP, AP1S2, AP2M1, APCDD1, APCS, APEX1, APOA1, APOA2, APOB, APOC1, APOD, APOE, APOH, APP, APRT, AQP3, ARF1, ARF4, ARF5, ARFGAP1, ARG1, ARHGAP25, ARHGAP35, ARHGDIA, ARHGDIB, ARL6IP5, ARPC1B, ARPC2, ART3, ASPN, ASPSCR1, ASS1, ATF4, ATF5, ATP1A1, ATP2A1, ATP2A2, ATP2A3, ATP5F1A, ATP5F1C, ATP5F1E, ATP5IF1, ATP5MC2, ATP5ME, ATP5MG, ATP5MJ, ATP5MK, ATP5PB, ATP6V0A1, ATP6V0D1, ATP6V0E1, ATP6V1F, ATP6V1G1, AZGP1, B2M, B4GALT3, BCAM, BCAS2, BGN, BHMT, BMPR2, BOC, BOD1, BPIFA2, BRI3, BST2, BTF3, BTG1, BTG2, BUD31, BZW1, C1QA, C1QB, C1S, C3, C4A, C7, C9, CA11, CA3, CA6, CALD1, CALM2, CALM3, CALML3, CALR, CALU, CANX, CAP2, CAPG, CAPN15, CAPNS1, CAPS, CAPZA1, CAPZA2, CAV1, CBX3, CBX7, CCDC110, CCL21, CCL25, CCN1, CCN2, CCNI, CCT3, CCT8, CD1E, CD22, CD36, CD37, CD44, CD46, CD52, CD53, CD74, CD79A, CD79B, CDC14A, CDC23, CDKL3, CDKN1C, CEACAM6, CEL, CELA2A, CELA3A, CELA3B, CELF2, CEMIP, CENPL, CEP162, CER1, CETN3, CFAP210, CFB, CFHR1, CFHR2, CFI, CFL1, CFL2, CGA, CGB5, CHAF1A, CHGA, CHGB, CHI3L1, CHMP5, CHPF, CHRDL1, CHRNA4, CHST8, CIAPIN1, CISD1, CISD3, CITED1, CITED2, CKB, CKM, CLIC4, CLIP4, CLPS, CLSTN3, CLTRN, CLU, CMYA5, CNIH1, COCH, COL11A1, COL11A2, COL12A1, COL1A1, COL1A2, COL2A1, COL4A2, COL5A2, COL6A1, COL6A2, COL6A3, COL7A1, COL9A1, COMP, COPB2, CORO1A, COTL1, COX4I1, COX6A2, COX6B1, COX6C, COX7A1, COX7A2, COX7B, COX7C, COX8A, COXFA4, CP, CPA1, CPA2, CPB1, CPB2, CPS1, CPSF1, CPT2, CR2, CRABP2, CRAT, CRP, CRYAB, CRYL1, CSDE1, CSH1, CSH2, CSNK1A1, CSRP3, CST1, CST3, CST4, CSTA, CSTB, CTDSP2, CTRB1, CTRB2, CTRC, CTSB, CTSD, CTSK, CTXN2, CUBN, CXCL8, CYB5R3, CYBB, CYFIP2, CYP17A1, CYP19A1, CYP26B1, CYP2A7, CYP2E1, CYSTM1, DAB2, DAZAP2, DBI, DBNL, DCN, DCT, DCTPP1, DDIT4, DDX27, DDX51, DENND3, DES, DGAT2, DHCR24, DHX30, DICER1, DLK1, DMKN, DNAJC10, DNASE1L3, DNMT1, DPM1, DSP, DUOX2, DUS1L, DUT, EDF1, EDN3, EEF1B2, EEF1G, EFEMP1, EFTUD2, EGFR, EIF1, EIF3C, EIF3CL, EIF3D, EIF3E, EIF3F, EIF3G, EIF3H, EIF3I, EIF3K, EIF3L, EIF3M, EIF4A1, EIF4E, EIF4G1, EIF5A, ELF3, ELOA, ELOB, ELOVL1, ELOVL3, ELP2, EMC10, EMC4, ENO1, ENO2, ENO3, EPAS1, EPB41L2, EPCAM, ESR1, ETFRF1, ETV5, FABP4, FADS1, FADS2, FAIM2, FAM50A, FAM53B, FASN, FAU, FBL, FBN2, FCGRT, FCRLA, FDPS, FERMT2, FEZ2, FGB, FGF17, FGG, FGL1, FHL1, FHL3, FKBP10, FLNA, FLNB, FLOT1, FN1, FNBP1, FNDC3A, FOSB, FRZB, FST, FTL, FXYD3, GADD45G, GATA3, GC, GCG, GDF15, GDI2, GET4, GFAP, GFPT1, GGA2, GH1, GHITM, GLT8D1, GLUL, GLYAT, GMPR2, GNAI2, GNAT1, GNB3, GNGT1, GNL3, GOLM1, GP2, GPI, GPM6A, GPM6B, GPNMB, GPR20, GPX3, GREM1, GRN, GSK3A, GSTP1, GUCA1A, GUCA1B, H1-0, H2AX, H2AZ1, H2BC21, HAND1, HAPLN1, HAX1, HBA2, HBB, HBE1, HBG1, HBG2, HDLBP, HERPUD1, HEXB, HIBCH, HLA-B, HLA-DMA, HLA-DPA1, HLA-DPB1, HLA-DQA1, HLA-DQB2, HLA-DRA, HLA-DRB1, HLA-DRB5, HLA-E, HMGN2, HMOX1, HNRNPA1, HNRNPC, HNRNPDL, HNRNPR, HNRNPU, HP, HPX, HRG, HSD3B1, HSP90B1, HSPA1A, HSPA1B, HSPA5, HSPA8, HSPB1, HSPB6, HSPD1, HSPE1, HTN1, HTN3, HTRA1, IARS1, IDS, IER2, IER3, IER3IP1, IFITM1, IFITM2, IFITM3, IFT43, IGF2BP1, IGF2R, IGFBP1, IGFBP2, IGFBP3, IGFBP4, IGFBP5, IGSF1, ILF2, ILK, ILRUN, IMMT, IMPDH2, INPP5D, INPP5K, INS, INSR, IPO5, IRAG2, IRF1, ITGAL, ITGB4, ITIH1, ITIH3, ITM2B, ITM2C, JCHAIN, JUN, KAT7, KAT8, KCTD12, KEAP1, KHNYN, KIDINS220, KISS1, KLHL18, KLHL41, KLK2, KLK3, KRT1, KRT10, KRT14, KRT15, KRT16, KRT18, KRT19, KRT4, KRT5, KRT6A, KRT6C, KRT79, KRT8, LAMB1, LAMB3, LAMC2, LAMP1, LAPTM4A, LAPTM5, LASP1, LBP, LCN2, LCP1, LDB1, LDB3, LDHA, LDHB, LGALS1, LGALS3, LGALS3BP, LGALS4, LGR4, LHB, LIN28A, LMNA, LOX, LRPAP1, LRRC34, LRRC39, LRRC41, LRRC75A, LRRIQ3, LRTM1, LSM4, LSM7, LTB, LTBP4, LTF, LUM, LURAP1L, LY6D, LY6E, LYZ, MAF1, MAGED2, MAMDC2, MAPK8IP2, MASP2, MAST3, MB, MBP, MCEE, MCM7, MDH1, MDH2, METTL9, MFGE8, MGAT4B, MGP, MGRN1, MGST1, MGST3, MIF, MISP, MLF1, MLLT11, MMADHC, MMP1, MMP11, MMP14, MMP2, MMP7, MMP9, MON2, MPO, MPZ, MRPL41, MRPS34, MS4A1, MSC, MSH6, MSLN, MSMB, MT1E, MT1X, MT2A, MTARC1, MUC7, MUSTN1, MVP, MYBL2, MYBPC1, MYH1, MYH11, MYH2, MYH7, MYH9, MYL1, MYL11, MYL12A, MYL2, MYL3, MYL7, MYL9, MYO1E, MYOT, MYOZ1, MYOZ2, NAA50, NACA, NASP, NAXD, NCAPD2, NDRG1, NDRG2, NDUFA1, NDUFA12, NDUFA13, NDUFA5, NDUFA6, NDUFAB1, NDUFB2, NDUFB5, NDUFS5, NDUFV1, NEB, NEBL, NEFL, NELFB, NFASC, NFKBIA, NKG7, NLRP2, NME2, NNAT, NNMT, NOL6, NOP53, NOTCH2, NPC2, NPM1, NPPA, NR4A1, NRAP, NRP2, NSD2, NSG2, NTS, NUP133, OAZ1, ODC1, OGA, OGN, OLFM4, ORM2, OSTC, OTOR, P4HB, PABPC1, PAH, PAPSS1, PBK, PCBP1, PCDH7, PCDHGB6, PCGF2, PCK1, PCMT1, PCOLCE, PCSK1N, PDE6A, PDE6G, PDIA6, PDK4, PDLIM1, PDLIM5, PDZK1, PEBP1, PEDS1, PEX14, PFKL, PFKP, PFN1, PGA3, PGA4, PGA5, PGC, PGK1, PHACTR2, PHB1, PHF7, PI3, PIGR, PIK3AP1, PIK3CD, PIP, PIP4K2A, PISD, PITX2, PKD1, PKM, PLA2G1B, PLA2G2A, PLA2G4B, PLEC, PLEK, PLEKHB1, PLG, PLGLB2, PLN, PLP1, PLS3, PLXNC1, PMEL, PMP22, PNLIP, PNLIPRP1, PNLIPRP2, POLE3, POLR2J, POLR2L, POMC, POSTN, POU5F1, PPA1, PPARGC1A, PPP1R16B, PPP1R3F, PPP2R1A, PPP5C, PPY, PRB1, PRB3, PRDM8, PRDX1, PRDX3, PRELP, PRG2, PRG4, PRH1, PRH2, PRKAR1B, PRKAR2B, PRL, PRM1, PRM2, PRMT2IP, PROM2, PRPF3, PRRC2A, PRSS1, PRSS2, PRSS3, PSAP, PSG1, PSG2, PSG3, PSG4, PSG6, PSG9, PSMA4, PSMA7, PSMB1, PSPC1, PTBP1, PTGDS, PTN, PTPRC, PTPRCAP, PYGB, PYGM, RAB11FIP3, RAB7A, RAC1, RAC2, RACK1, RAD21, RAD23B, RAN, RAP1A, RAPGEF1, RASA1, RASSF1, RASSF2, RBM12, RBM38, RBP4, RCVRN, RDH11, REG1A, REG4, REN, RFTN1, RGS5, RHCG, RHO, RHOBTB3, RIDA, RNASE1, RNASE4, RNF128, RNF149, RNF4, RNFT1, ROMO1, RPL10A, RPL12, RPL13, RPL13A, RPL14, RPL15, RPL17, RPL18, RPL18A, RPL19, RPL23, RPL23A, RPL27, RPL27A, RPL28, RPL29, RPL3, RPL30, RPL31, RPL32, RPL34, RPL35, RPL35A, RPL36, RPL36A, RPL37, RPL37A, RPL4, RPL41, RPL5, RPL6, RPL7, RPL7A, RPL8, RPLP0, RPLP1, RPLP2, RPS10, RPS11, RPS12, RPS14, RPS15, RPS15A, RPS16, RPS17, RPS18, RPS19, RPS2, RPS20, RPS21, RPS23, RPS24, RPS25, RPS27, RPS29, RPS3, RPS3A, RPS4X, RPS5, RPS6, RPS8, RPS9, RPSA, RPSA2, RRP12, RSL1D1, RSL24D1, RTCB, RTN1, RTN3, RTN4, S100A10, S100A11, S100A16, S100A4, S100A6, S100A7, S100A8, S100A9, S100B, SAA1, SAG, SAMD9, SAT1, SBF1, SCAF8, SCG2, SCGB2A2, SDHD, SEBOX, SEC61G, SELENOT, SELENOW, SEMA6A, SEMG1, SEMG2, SERF2, SERPINA1, SERPINA4, SERPINC1, SERPINE2, SERPINF2, SERPING1, SERPINH1, SFN, SFRP2, SFRP4, SFTPA1, SFTPA2, SFTPB, SFTPC, SH2D1A, SH3PXD2B, SHOC2, SHPRH, SINHCAF, SLC12A5, SLC16A3, SLC22A17, SLC25A3, SLC25A4, SLC25A5, SLC25A6, SLC2A1, SLC2A3, SLC3A2, SLC40A1, SLIRP, SLN, SMARCA4, SMARCC2, SMOC2, SMR3B, SNRNP200, SNRPB, SNRPC, SNRPD2, SNRPF, SNX3, SOD2, SORBS2, SOX4, SOX8, SP4, SPARC, SPARCL1, SPATA22, SPATA33, SPATA4, SPCS1, SPEG, SPINK1, SPINT1, SPOCK2, SPP1, SPRED2, SPRR3, SPRY4, SPTLC1, SQSTM1, SRGN, SRM, SRSF3, SRSF5, SSB, SSR2, ST6GAL1, STAR, STATH, STMN1, STMN2, STMP1, STRAP, STX16, STXBP1, SUCLG1, SUMO2, SYCN, SYK, SYNPO, TACC3, TACSTD2, TAF9, TAGLN, TAGLN2, TANGO2, TBL1X, TBX3, TBX4, TCAP, TCL1A, TDO2, TENT5A, TF, TFF3, TFPI, TFPI2, TFPT, TG, TGFBI, TGM4, THBS1, THBS2, THRSP, TIMM17A, TIMP1, TIMP2, TIMP3, TINF2, TK2, TKT, TLE5, TLN1, TLR10, TM4SF1, TMA7, TMBIM6, TMEM109, TMEM130, TMEM135, TMEM167A, TMEM258, TMEM263, TMEM43, TMEM59, TMEM59L, TMOD4, TMSB10, TMSB4X, TNC, TNNC1, TNNC2, TNNI1, TNNI2, TNNT1, TNNT2, TNNT3, TOB2, TOMM7, TPI1, TPM1, TPM2, TPO, TPT1, TRAK2, TRDN, TRIM28, TRIM44, TRPM1, TSPAN1, TSPAN7, TSPAN8, TTN, TTR, TUBA1A, TUBA1B, TUBA4A, TUBB, TUBB2A, TUBB2B, TUBB3, TUBB4B, TXN, TXNDC5, TXNDC9, TXNIP, TYR, TYRP1, UBA1, UBA52, UBB, UBC, UBE2H, UBE2I, UBE2J1, UBE2R2, UBE2V2, UCHL1, UCK1, UMOD, UNG, UQCRB, UQCRH, UQCRQ, USP22, USP24, USP7, VAT1, VCP, VDAC1, VGLL3, VIM, VTA1, VWF, WARS1, WFDC2, WIPF1, WIZ, XBP1, XIRP2, XRCC5, XRCC6, YARS1, YBX1, YIPF3, YWHAE, YWHAH, YWHAQ, ZBTB17, ZCCHC24, ZNF106, ZNF251, ZYX

Column: pone.0032966.s004.xls-1437_list-Symbol
Genes (1230): A2M, AACS, ABAT, ABCA1, ABCA4, ACAN, ACOT4, ACP3, ACSL1, ACTA1, ACTA2, ACTB, ACTC1, ACTG1, ACTG2, ADAM12, ADAM22, ADNP, ADSS1, AFF4, AFP, AGER, AGR2, AGT, AHSG, AKAP12, AKR1B1, AKR1C3, ALAS2, ALB, ALDOA, ALDOB, ALDOC, ALOX15B, AMBP, AMY1C, AMY2A, AMY2B, AMZ2, ANAPC11, ANG, ANGPTL3, ANKHD1, ANKRD2, ANKRD23, ANPEP, ANXA1, ANXA2, ANXA3, ANXA7, AOPEP, AP2M1, APCDD1, APCS, APEX1, APLP2, APOA1, APOA2, APOB, APOC1, APOD, APOE, APOH, APP, APRT, AQP3, ARF1, ARF5, ARFGAP1, ARG1, ARHGAP25, ARHGAP35, ARHGDIA, ARHGDIB, ARPC1B, ARPC2, ART3, ASPN, ASPSCR1, ASS1, ATF4, ATF5, ATP1A1, ATP1B1, ATP2A1, ATP2A2, ATP2A3, ATP5F1A, ATP5F1C, ATP5F1E, ATP5IF1, ATP5MC2, ATP5ME, ATP5MF, ATP5MG, ATP5MJ, ATP5MK, ATP5PB, ATP6V0A1, ATP6V0D1, ATP6V0E1, ATP6V1F, ATP6V1G1, ATRX, AZGP1, B2M, B4GALT3, BCAM, BCAN, BCAS2, BGN, BHMT, BMPR2, BOC, BOD1, BPIFA2, BRI3, BSCL2, BST2, BTF3, BTG1, BTG2, BUD31, BZW1, C1QA, C1QB, C1S, C1orf21, C3, C4A, C7, C9, CA11, CA3, CA6, CALD1, CALM2, CALM3, CALML3, CALR, CANX, CAP1, CAP2, CAPG, CAPN15, CAPNS1, CAPS, CAPZA1, CAPZA2, CAV1, CBX3, CBX7, CCDC110, CCL21, CCL25, CCN1, CCN2, CCNI, CCT3, CCT8, CD1E, CD22, CD24, CD36, CD37, CD44, CD46, CD52, CD53, CD74, CD79A, CD79B, CDC14A, CDC23, CDKN1C, CEACAM6, CEL, CELA2A, CELA3A, CELF2, CEMIP, CEP162, CER1, CETN3, CFAP210, CFB, CFHR1, CFHR2, CFI, CFL1, CFL2, CGA, CGB5, CHAF1A, CHGA, CHGB, CHI3L1, CHMP5, CHPF, CHRDL1, CHRNA4, CHST8, CIAPIN1, CISD1, CISD3, CITED1, CITED2, CKAP4, CKB, CKM, CLDN4, CLIC4, CLIP4, CLNS1A, CLPS, CLSTN3, CLTRN, CLU, CMYA5, CNIH1, COCH, COL11A1, COL11A2, COL12A1, COL1A1, COL1A2, COL2A1, COL3A1, COL4A2, COL5A2, COL6A1, COL6A2, COL6A3, COL7A1, COL9A1, COMP, COPB2, CORO1A, COTL1, COX4I1, COX6A2, COX6B1, COX6C, COX7A1, COX7A2, COX7B, COX7C, COX8A, COXFA4, CP, CPA1, CPA2, CPB1, CPB2, CPE, CPNE1, CPS1, CPSF1, CPT2, CR2, CRABP2, CRAT, CRP, CRYL1, CS, CSDE1, CSH1, CSH2, CSNK1A1, CSRP3, CST1, CST3, CST4, CSTA, CSTB, CTDSP2, CTRB1, CTRB2, CTRC, CTSB, CTSD, CTSK, CUBN, CXCL8, CYBB, CYCS, CYFIP2, CYP17A1, CYP19A1, CYP26B1, CYP2A6, CYP2E1, CYSTM1, DAB2, DAZAP2, DBI, DBNL, DCN, DCT, DCTPP1, DDIT3, DDX27, DDX5, DDX51, DENND3, DES, DHCR24, DHX30, DICER1, DIO2, DLK1, DMKN, DNAJC10, DNASE1L3, DNMT1, DPM1, DSP, DUOX2, DUS1L, DUT, EDC3, EDF1, EDN3, EEF1A1, EEF1B2, EEF1D, EEF1G, EFEMP1, EFTUD2, EGFR, EIF1, EIF3C, EIF3CL, EIF3D, EIF3E, EIF3F, EIF3G, EIF3H, EIF3I, EIF3K, EIF3L, EIF3M, EIF4A1, EIF4A2, EIF4B, EIF4E, EIF4G1, EIF4G2, EIF5A, ELF3, ELOA, ELOB, ELOVL1, ELOVL3, ELP2, EMC10, EMC4, ENO1, ENO2, ENO3, EPAS1, EPB41L2, EPCAM, ESR1, ETFRF1, ETV5, FABP4, FADS1, FADS2, FAIM2, FAM50A, FAM53B, FASN, FAU, FBL, FBLN1, FBN2, FCGRT, FCRLA, FDPS, FERMT2, FEZ2, FGA, FGB, FGF17, FGG, FGL1, FHL1, FHL3, FKBP10, FKBP1A, FLNA, FLNB, FLOT1, FN1, FNBP1, FNDC3A, FOSB, FRZB, FSCN1, FST, FTH1, FTL, FXYD3, GADD45G, GAPDH, GATA3, GATM, GC, GCG, GDF15, GDI2, GET4, GFAP, GFPT1, GGA2, GH1, GHITM, GHR, GJB2, GLT8D1, GLUL, GLYAT, GLYATL1, GMPR2, GNAI2, GNAS, GNAT1, GNB3, GNGT1, GNL3, GOLM1, GP2, GPI, GPM6A, GPM6B, GPNMB, GPR20, GREM1, GRN, GSK3A, GSN, GSTP1, GUCA1A, H2AX, H2AZ1, H2BC21, H3-3A, H3-3B, HAND1, HAPLN1, HAX1, HBA1, HBA2, HBB, HBE1, HBG1, HBG2, HDLBP, HERPUD1, HEXB, HIBCH, HLA-A, HLA-B, HLA-DMA, HLA-DPA1, HLA-DPB1, HLA-DQA1, HLA-DQB1, HLA-DRA, HLA-DRB1, HLA-E, HMGA1, HMGN2, HMOX1, HNRNPA1, HNRNPC, HNRNPDL, HNRNPR, HNRNPU, HP, HPX, HRG, HSD3B1, HSP90AA1, HSP90AB1, HSP90B1, HSPA1A, HSPA8, HSPB1, HSPB6, HSPD1, HSPE1, HTN1, HTN3, HTRA1, IARS1, IDI1, IDS, IER2, IER3, IFITM1, IFITM2, IFITM3, IFT43, IGF2, IGF2BP1, IGF2R, IGFBP1, IGFBP2, IGFBP3, IGFBP4, IGFBP5, IGSF1, IL23A, ILF2, ILK, ILRUN, IMMT, IMPDH2, INPP5D, INPP5K, INSR, IPO5, IRAG2, IRF1, ITGAL, ITGB4, ITIH1, ITIH3, ITM2A, ITM2B, ITM2C, JCHAIN, JMJD7, JUN, KAT7, KAT8, KCTD12, KDELR2, KDELR3, KEAP1, KHNYN, KIDINS220, KISS1, KLHL18, KLHL41, KLK2, KLK3, KRT1, KRT10, KRT13, KRT14, KRT15, KRT16, KRT17, KRT18, KRT19, KRT4, KRT5, KRT6A, KRT6B, KRT6C, KRT7, KRT79, KRT8, LAMB1, LAMB3, LAMC2, LAMP1, LAPTM4A, LAPTM5, LASP1, LBP, LCN2, LCP1, LDB1, LDB3, LDHA, LDHB, LGALS1, LGALS3, LGALS3BP, LGALS4, LGR4, LHB, LIN28A, LMNA, LOC728392, LOX, LPP, LRPAP1, LRRC34, LRRC39, LRRC41, LRRC75A, LRRIQ3, LRTM1, LSM4, LSM7, LTB, LTBP4, LTF, LUM, LURAP1L, LY6D, LY6E, LYZ, MAF1, MAGED2, MAMDC2, MAP7D1, MAPK8IP2, MARCKS, MARCKSL1, MASP2, MAST3, MBP, MCEE, MCM7, MDH1, MDH2, METTL9, MFGE8, MGAT4B, MGP, MGRN1, MGST1, MGST3, MIF, MISP, MITF, MLF1, MLLT11, MMADHC, MMP1, MMP11, MMP14, MMP2, MMP7, MMP9, MON2, MPO, MPZ, MRPL41, MS4A1, MSC, MSH6, MSLN, MSMB, MT1E, MT1X, MT2A, MTARC1, MUC7, MUSTN1, MVP, MYBL2, MYBPC1, MYH1, MYH11, MYH9, MYL1, MYL11, MYL12A, MYL2, MYL3, MYL6, MYL7, MYL9, MYO1E, MYOT, MYOZ1, MYOZ2, NAA50, NACA, NAP1L1, NASP, NAXD, NCALD, NCAPD2, NDRG1, NDRG2, NDUFA1, NDUFA12, NDUFA13, NDUFA5, NDUFA6, NDUFAB1, NDUFB2, NDUFS5, NDUFV1, NEB, NEBL, NEFL, NELFB, NEXN, NFASC, NFKBIA, NGFR, NKG7, NLRP2, NME1, NNAT, NNMT, NOL6, NOP53, NOTCH2, NPC2, NPM1, NPPA, NR4A1, NRAP, NREP, NRP2, NSD2, NSG2, NTN3, NTS, NUP133, OAZ1, ODC1, OGA, OGN, OLFM4, ORM1, OSTC, OTOR, P4HA1, P4HB, PABPC1, PAH, PAICS, PAPSS1, PBK, PCBP1, PCDH7, PCGF2, PCK1, PCLAF, PCMT1, PCNP, PCOLCE, PCSK1N, PDE4DIP, PDE6A, PDE6G, PDIA6, PDK4, PDLIM1, PDLIM5, PDZK1, PEBP1, PEX14, PFKL, PFKP, PFN1, PGA3, PGA4, PGA5, PGAM1, PGC, PGK1, PHACTR2, PHB1, PHF7, PI3, PIGP, PIGR, PIK3AP1, PIK3CD, PIP, PIP4K2A, PISD, PITX2, PKD1, PKM, PLA2G1B, PLA2G2A, PLEC, PLEK, PLEKHB1, PLG, PLGLB2, PLN, PLP1, PLS3, PLXNC1, PMEL, PMP22, PNLIP, PNLIPRP1, PNLIPRP2, POLE3, POLR2J, POLR2L, POMC, POSTN, POU5F1, PPA1, PPARGC1A, PPIA, PPP1R16B, PPP1R3F, PPP2CA, PPP2R1A, PPP5C, PPY, PRB1, PRB3, PRDM8, PRDX1, PRDX3, PRDX6, PRELP, PRG2, PRG4, PRH2, PRKAR1A, PRKAR1B, PRKAR2B, PRL, PRM1, PRM2, PRMT2IP, PROM2, PRPF3, PRR4, PRRC2A, PRSS3, PSAP, PSG1, PSG2, PSG3, PSG5, PSG6, PSG9, PSMA4, PSMA7, PSMB1, PSPC1, PTBP1, PTGDS, PTMA, PTN, PTPRC, PTPRCAP, PYGB, PYGM, PZP, RAB11FIP3, RAC1, RAC2, RACK1, RAD21, RAD23B, RAG1, RAN, RAP1A, RAPGEF1, RASA1, RASSF1, RASSF2, RBM38, RBP4, RCVRN, RDH11, REG1A, REG1B, REG4, REN, RFTN1, RGS5, RHCG, RHO, RHOBTB3, RIDA, RNASE1, RNASET2, RNF128, RNF149, RNFT1, ROMO1, RPL10, RPL10A, RPL12, RPL13, RPL13A, RPL15, RPL17, RPL18, RPL18A, RPL19, RPL21, RPL23, RPL23A, RPL24, RPL26, RPL27, RPL27A, RPL28, RPL29, RPL3, RPL30, RPL31, RPL32, RPL34, RPL35, RPL35A, RPL36, RPL36A, RPL37, RPL37A, RPL38, RPL39, RPL4, RPL41, RPL5, RPL6, RPL7, RPL7A, RPL8, RPL9, RPLP0, RPLP1, RPLP2, RPN1, RPS10, RPS11, RPS12, RPS14, RPS15, RPS15A, RPS16, RPS17, RPS18, RPS19, RPS2, RPS20, RPS21, RPS23, RPS24, RPS25, RPS26, RPS27, RPS27A, RPS28, RPS29, RPS3, RPS3A, RPS4X, RPS5, RPS6, RPS7, RPS8, RPS9, RPSA, RPSA2, RRP12, RSL1D1, RSL24D1, RTCB, RTN1, RTN3, RTN4, S100A10, S100A11, S100A16, S100A4, S100A6, S100A7, S100A8, S100A9, S100B, SAA1, SAA2, SAG, SAMD9, SAT1, SBF1, SCAF8, SCD, SCG2, SCGB2A2, SCP2, SDHD, SEC61G, SEL1L3, SELENOF, SELENOP, SELENOT, SELENOW, SEMA6A, SEMG1, SEMG2, SEPTIN4, SERF2, SERPINA1, SERPINA3, SERPINA5, SERPINC1, SERPINE1, SERPINE2, SERPINF1, SERPINF2, SERPING1, SERPINH1, SFN, SFRP1, SFRP2, SFRP4, SFTPA1, SFTPB, SFTPC, SH2D1A, SH3PXD2B, SHOC2, SINHCAF, SKAP2, SKP1, SLC12A1, SLC12A5, SLC16A3, SLC22A17, SLC25A3, SLC25A4, SLC25A5, SLC25A6, SLC2A1, SLC2A3, SLC37A4, SLC3A2, SLC40A1, SLIRP, SLN, SMARCA4, SMOC2, SMR3B, SNAP25, SNRNP200, SNRPB, SNRPC, SNRPD2, SNRPF, SNRPG, SNRPN, SNX3, SOD2, SORBS2, SOX4, SOX8, SP4, SPARC, SPARCL1, SPATA22, SPATA33, SPATA4, SPCS1, SPEG, SPINK1, SPINT1, SPOCK2, SPON1, SPP1, SPRED2, SPRR3, SPRY4, SPTLC1, SQSTM1, SRGN, SRM, SRP9, SRSF3, SRSF5, SSB, SSR2, ST6GAL1, STAR, STATH, STMN1, STMN2, STMP1, STX16, STX7, STXBP1, SUCLG1, SUMO2, SYCN, SYK, SYNPO, TACC3, TACSTD2, TAF9, TAGLN, TAGLN2, TANGO2, TARP, TBL1X, TBX4, TCL1A, TDO2, TENT5A, TF, TFF3, TFPI, TFPI2, TFPT, TG, TGFBI, TGFBR2, TGM4, THBS1, THBS2, THRSP, TIMM17A, TIMP1, TIMP2, TIMP3, TINF2, TK2, TKT, TLE5, TLN1, TLR10, TM2D3, TMA7, TMBIM6, TMEM109, TMEM123, TMEM130, TMEM135, TMEM167A, TMEM245, TMEM258, TMEM263, TMEM43, TMEM59, TMEM59L, TMOD4, TMSB10, TMSB4X, TNC, TNNC1, TNNC2, TNNI1, TNNI2, TNNT1, TNNT2, TNNT3, TOB2, TOMM7, TPI1, TPM1, TPM2, TPM3, TPO, TPT1, TRAK2, TRDN, TRIM28, TRIM44, TRPM1, TSPAN1, TSPAN7, TSPAN8, TTN, TTR, TUBA1A, TUBA1B, TUBA4A, TUBB, TUBB2A, TUBB2B, TUBB3, TUBB4B, TXN, TXNDC5, TXNDC9, TYR, TYRP1, UBA1, UBA52, UBB, UBC, UBE2H, UBE2I, UBE2J1, UBE2V1, UBE2V2, UCHL1, UCK1, UMOD, UNG, UQCRB, UQCRH, UQCRQ, USP22, USP24, VAT1, VCAN, VCP, VDAC1, VGLL3, VIM, VTA1, VTI1B, VTN, VWF, WARS1, WDR1, WFDC2, WIPF1, WIZ, XBP1, XIRP2, XRCC5, XRCC6, YBX1, YIPF3, YWHAE, YWHAH, YWHAQ, ZBTB17, ZCCHC24, ZFP36, ZFP36L2, ZG16, ZNF106, ZNF251, ZYX

Column: pone.0032966.s004.xls-505_list-Symbol
Genes (471): ABAT, ABCA1, ABCA4, ACAN, ACOT4, ACP3, ACTA1, ADAM12, ADNP, ADSS1, AFF4, AGT, AHSG, AKAP12, AKR1B1, AKR1C3, ALAS2, ALDOB, AMY2A, AMZ2, ANAPC11, ANG, ANPEP, ANXA3, ANXA7, APCDD1, APOA1, APOA2, APOB, APOE, APOH, ARF5, ARFGAP1, ARHGAP35, ARPC1B, ART3, ASPN, ATP1B1, ATP5F1E, ATP5ME, ATP5MJ, ATP5MK, ATP6V0A1, ATP6V0D1, ATP6V1F, ATRX, AZGP1, BCAM, BHMT, BMPR2, BRI3, BSCL2, BST2, BUD31, BZW1, C1QA, C1QB, C4A, C7, CA3, CAP2, CAPN15, CAPZA1, CBX7, CCT3, CCT8, CD24, CD53, CDC23, CDKN1C, CEL, CELA2A, CEMIP, CETN3, CFB, CFI, CFL2, CGB5, CHGA, CHGB, CHI3L1, CHMP5, CHPF, CHRDL1, CIAPIN1, CISD1, CISD3, CITED1, CITED2, CLDN4, CLIP4, CLPS, CLTRN, CMYA5, CNIH1, COL11A1, COL2A1, COMP, COPB2, CORO1A, COTL1, COX6A2, COX6B1, COX7A1, COX7A2, COX7B, COX8A, CP, CPA1, CPB1, CPSF1, CRABP2, CRAT, CRYL1, CS, CSRP3, CSTB, CTRB1, CTRB2, CTSK, CXCL8, CYFIP2, CYP17A1, CYP19A1, CYSTM1, DBI, DBNL, DCTPP1, DDIT3, DDX51, DHX30, DICER1, DIO2, DNAJC10, DNMT1, DPM1, DSP, DUS1L, DUT, EDC3, EDF1, EFTUD2, EIF3C, EIF3G, EIF4E, EIF4G1, EIF5A, ELOA, ELOB, ELOVL1, EMC10, EMC4, ENO3, EPCAM, ESR1, ETFRF1, FADS1, FAIM2, FBN2, FCGRT, FDPS, FERMT2, FEZ2, FGA, FGB, FKBP10, FLOT1, FNBP1, FNDC3A, FOSB, FRZB, FXYD3, GDF15, GDI2, GET4, GGA2, GH1, GLT8D1, GLYAT, GLYATL1, GMPR2, GNAT1, GNL3, GPM6B, GREM1, GUCA1A, H2BC21, HAX1, HBE1, HEXB, HIBCH, HLA-DMA, HLA-DPB1, HLA-DQA1, HLA-DQB1, HLA-DRB1, HMOX1, HNRNPR, HP, HSPB6, HSPE1, IARS1, IDI1, IER2, IFITM1, IGFBP1, IGFBP2, ILK, ILRUN, IMMT, INSR, IPO5, IRF1, ITGB4, ITM2A, JCHAIN, KHNYN, KIDINS220, KISS1, KLHL41, KLK2, KLK3, KRT1, KRT10, KRT15, KRT17, KRT18, KRT19, KRT5, KRT7, KRT79, KRT8, LAPTM5, LCN2, LCP1, LDB3, LGALS4, LGR4, LOC728392, LRPAP1, LRRC34, LRRC39, LRTM1, LSM4, LTBP4, LY6E, LYZ, MAF1, MAMDC2, MAP7D1, MCM7, METTL9, MGRN1, MGST1, MIF, MITF, MLF1, MMP9, MSC, MSH6, MSMB, MT1X, MTARC1, MVP, MYBPC1, MYL1, MYL11, MYL2, MYL3, MYOT, MYOZ2, NAA50, NASP, NAXD, NCALD, NDUFA1, NDUFA13, NDUFA6, NDUFS5, NDUFV1, NEB, NEBL, NELFB, NEXN, NFKBIA, NNAT, NOTCH2, NPPA, NRP2, NSD2, NSG2, NUP133, OLFM4, ORM1, P4HA1, PAH, PAPSS1, PCDH7, PCGF2, PCK1, PCLAF, PCOLCE, PDE6A, PDK4, PDZK1, PEX14, PFKL, PFKP, PHACTR2, PHF7, PIGP, PIGR, PIP4K2A, PISD, PKD1, PLEC, PLEK, PLXNC1, PNLIP, POLR2L, POMC, PPA1, PPP1R3F, PPP5C, PRELP, PRG2, PRKAR1B, PRKAR2B, PRL, PRM1, PRM2, PRPF3, PRRC2A, PSG1, PSG2, PSG3, PSG5, PSMA7, PSMB1, PSPC1, PTBP1, PYGB, PYGM, RAB11FIP3, RAD23B, RAP1A, RASA1, RCVRN, RDH11, REG1A, RHOBTB3, RIDA, RNASE1, RNASET2, RNFT1, RPL17, RPL29, RPL36A, RPL4, RPN1, RRP12, RSL1D1, RTCB, RTN1, S100A16, S100A4, S100A9, SAA1, SAA2, SAG, SBF1, SCAF8, SEMA6A, SEMG1, SERPINA3, SERPINA5, SERPINE2, SFRP2, SFTPA1, SFTPB, SFTPC, SKAP2, SLC12A1, SLC12A5, SLC16A3, SLC22A17, SLC25A4, SLC2A1, SLC2A3, SLC40A1, SLIRP, SMARCA4, SMOC2, SNRNP200, SNRPB, SNRPC, SOD2, SORBS2, SPATA22, SPATA4, SPCS1, SPOCK2, SPON1, SPRED2, SPTLC1, SRGN, SRM, SSB, STAR, STMP1, STX16, STX7, STXBP1, SUMO2, TAF9, TANGO2, TENT5A, TFF3, TFPI, THBS2, THRSP, TIMM17A, TINF2, TK2, TM2D3, TMA7, TMEM109, TMEM135, TMEM167A, TMEM245, TMEM263, TMEM43, TMEM59L, TNNC1, TNNC2, TNNI1, TNNT1, TNNT2, TNNT3, TOB2, TOMM7, TRAK2, TRDN, TRIM28, TRPM1, TSPAN1, TSPAN7, TSPAN8, TUBA4A, TUBB2B, TXN, TXNDC9, UBE2I, UBE2J1, UBE2V2, UMOD, UNG, UQCRB, UQCRH, UQCRQ, VDAC1, VGLL3, VTA1, VTI1B, VWF, WIPF1, XIRP2, YIPF3, ZBTB17, ZFP36L2, ZG16
